Paper: PMC11771840
Source: Rummagene, which extracts columns of genes from supplementary tables. Genes are given as human symbols even where the study used another organism, and not in the table's order.

Column: AN20758251-16-04-086.nxml-Table_1-Gene
Genes (12): ITGA1, ITGA2, ITGA3, ITGA5, ITGA6, ITGA9, ITGAV, ITGB1, ITGB3, RPL13A, SNAI1, SNAI2
